Source: Rummagene, which extracts columns of genes from supplementary tables. Genes are given as human symbols even where the study used another organism, and not in the table's order.

Genes (6): ACTB, NRF1, PINK1, PPARGC1A, PRKN, TFAM
Column: mmc1.docx-0-Gene_name

Paper: PMC12756546
